Source: Rummagene, which extracts columns of genes from supplementary tables. Genes are given as human symbols even where the study used another organism, and not in the table's order.

Genes (25): TOP2A, TPX2, TTC36, APOC1, ASPM, PLEKHH1, CYP2U1, SARDH, KIF20A, TTC39A, ECT2, FRZB, HMMR, NUF2, TRIM59, TREM2, KIF18B, MTHFD1L, E2F8, CENPE, SLC22A7, PCK1, ATP6V0D2, TSC22D3, CKAP2L
Column: 40364_2023_Article_458.nxml--Gene
Caption: revealed their roles in cell division, mitotic spindle, and cancer development (Fig. 7C). Furthermore, **1**  Transcripts that are commonly changed by WD, aging, and FXR KO are associated with the overall survival rate in HCC patients (p value < 0.05). The “high” and “low” expression was defined as the upper and lower quartiles of expression for each gene (n = 108, 50% as a cutoff for both lower and upper quartiles)PLEKHH1TTC39AATP6V0D2CENPEKIF20AASPMCKAP2LHMMRECT2TOP2AKIF18BTPX2NUF2TRIM59FRZBE2F8TREM2MTHFD1LPCK1TSC22D3SLC22A7CYP2U1SARDHTTC36APOC1

Paper: PMC9938992
